Source: Rummagene, which extracts columns of genes from supplementary tables. Genes are given as human symbols even where the study used another organism, and not in the table's order.

Genes (14): UBE3B, COL1A1, MYC, SOX6, COL10A1, KLF4, PRG4, SOX5, COL2A1, SOX2, NANOG, RUNX2, ACAN, CHAD
Column: SCI2018-9432616.nxml--Description
Caption: using four primers; SeV, KOS, KLF4, and c-Myc. The primer sequences are provided in **Table 1**  Primers used for real-time PCR against pluripotent markers and chondrogenic markersPluripotency markerReverseKLF4SOX2NANOGViral vector detection markerKOSKlf4c-MycChondrogenic markerSOX5SOX6ACANCOL2A1CHADPRG4COL1A1COL10A1RUNX2Housekeeping gene

Paper: PMC5828428
